Paper: PMC8960680
Source: Rummagene, which extracts columns of genes from supplementary tables. Genes are given as human symbols even where the study used another organism, and not in the table's order.

Column: 41431_2022_Article_1089.nxml--Genetic_loci_Official_gene_symbol
Caption: Table **2**  Number of studies replicating various genetic lociLZTFL1 (3p.21)ABOIFNAR2DPP9TYK2, ICAMTMEM65TMPRSS2OAS gene familyFOXP4CCHCR1 (MHC)
Genes (9): ABO, FOXP4, LZTFL1, IFNAR2, DPP9, TMEM65, SMOC1, TMPRSS2, CCHCR1

Column: 41431_2022_1089_MOESM3_ESM.xlsx-Gene_list_analysed-Table_1
Caption: tool to demonstrate the end usage of the database by analysing a list of **1**  Supplementary Data B
Genes (109): FOXP4, OAS1, R3HCC1L, TOMM7, LRRC37A2, HLA-G, STEAP1B, IFNAR2, ERAP2, CXCR6, DLX3, CRHR1, BCR, WSB1, ABO, OAS3, LYRM9, NCMAP, XCR1, ARHGAP27, LGALS9, IVNS1ABP, BRF2, ERAP1, TLR7, IGH, IGL, IRF7, SWT1, RCAN3, HSD17B14, HAS1, OAS2, MTHFD1L, NXPE3, CCHCR1, TULP2, ICAM4, DNAH7, PLEKHM1, KSR1, NIPAL3, KAT7, SPEG, TMPRSS2, SACM1L, STH, CCR3, SPPL2C, CLIC4, TMEM65, SLC6A20, TLR3, NUCB1, CCR9, TTLL11, IGLL5, RSPH14, NOS2, CCR1, ARL17B, RAB36, PPP1R15A, ZGLP1, ICAM5, NOTCH4, IFNAR1, PLEKHA4, STXBP5, ACSF3, RAVER1, SRRM1, TMEM181, IL6, TYK2, SLC39A10, LRRC37A, WNT3, RUNX3, ICAM3, MUC5B, IFT38, FYCO1, KANSL1, DES, DAB2IP, RPL24, GNAZ, ZBTB11, HMMR, LZTFL1, PCDH15, ALOXE3, ARL17A, MAPT, CCNG1, DPP9, DOCK2, AKAP12, FPR1, ICAM1, CPQ, NUDCD2, CEP97, TAC4, ZFYVE28, NSF, TICAM1, IRF3

Column: 41431_2022_1089_MOESM3_ESM.xlsx-Gene_list_analysed-Gene_list_input_from_database
Caption: tool to demonstrate the end usage of the database by analysing a list of **1**  Supplementary Data B
Genes (105): CCHCR1, TAC4, DPP9, TLR7, DES, DLX3, SPPL2C, IFNAR2, ALOXE3, ZBTB11, NUCB1, IGLL5, RUNX3, DOCK2, FOXP4, CCR3, IGH, FPR1, PLEKHM1, TMPRSS2, CXCR6, DAB2IP, NOTCH4, TMEM65, LYRM9, KAT7, CEP97, NIPAL3, LINC02210-CRHR1, TMEM181, PLEKHA4, MUC5B, BCR, LZTFL1, NXPE3, IVNS1ABP, SACM1L, CCR9, ABO, R3HCC1L, AKAP12, ERAP2, IL6, OAS1, CRHR1, DNAH7, GNAZ, SRRM1, TLR3, CCR1, TYK2, ACSF3, CCNG1, LRRC37A, BRF2, ICAM1, STH, ARL17A, RAVER1, CPQ, SLC39A10, KSR1, PCDH15, NOS2, ICAM3, IFNAR1, STEAP1B, IRF3, RCAN3, HAS1, PPP1R15A, HMMR, OAS2, ZGLP1, IRF7, NUDCD2, NCMAP, RAB36, RSPH14, SLC6A20, FYCO1, LGALS9, ERAP1, ARL17B, WSB1, ICAM4, ICAM5, HLA-G, XCR1, IFT38, MAPT, SPEG, STXBP5, RPL24, HSD17B14, OAS3, LRRC37A2, TULP2, ZFYVE28, TICAM1, SWT1, FDX2, CLIC4, KANSL1, TTLL11

Column: 41431_2022_1089_MOESM3_ESM.xlsx-Gene_functional_classification-Table_2
Caption: tool to demonstrate the end usage of the database by analysing a list of **1**  Supplementary Data B
Genes (16): TMEM65, ICAM1, TMEM181, IFNAR2, ICAM5, STEAP1B, CCR3, ICAM3, XCR1, NCMAP, FPR1, CCR1, ICAM4, CRHR1, CCR9, CXCR6

Column: 41431_2022_1089_MOESM3_ESM.xlsx-Functional_clusters-pathways-Table_12
Caption: tool to demonstrate the end usage of the database by analysing a list of **1**  Supplementary Data B
Genes (25): TMPRSS2, OAS3, TICAM1, IRF3, XCR1, TLR3, FPR1, IRF7, CCR3, OAS2, OAS1, CXCR6, DOCK2, IFNAR1, IFNAR2, HLA-G, CCR1, CCR9, TLR7, IVNS1ABP, ICAM1, ID1, GNAZ, TYK2, IL6

Column: 41431_2022_1089_MOESM3_ESM.xlsx-Pathway_cluster_2-Table_14
Caption: tool to demonstrate the end usage of the database by analysing a list of **1**  Supplementary Data B
Genes (12): CCR1, CXCR6, XCR1, GNAZ, ID1, CCR9, IFNAR2, IFNAR1, CCR3, IL6, FPR1, DOCK2

Column: 41431_2022_1089_MOESM3_ESM.xlsx-Pathway_cluster_3-Table_15
Caption: tool to demonstrate the end usage of the database by analysing a list of **1**  Supplementary Data B
Genes (5): ID1, IFNAR2, TYK2, IFNAR1, IL6
